Gene lists read by software from the paper's tables and supplementary files (Rummagene). Names were converted to human gene symbols, whatever the organism studied; row order is not kept.

Genes (39): BIRC5, FCGR3A, PGC, CD3E, IL2RA, CD4, SST, GNLY, OLFM4, XCL2, MUC5AC, CD3G, CHGB, FOXP3, EPCAM, TFF2, CD8A, NKG7, MUC6, TFF3, FABP1, CD68, GAST, CD163, TFF1, MUC2, MKI67, LUM, PDGFRB, CD8B, CD79A, CHGA, CD3D, LGR5, NCR1, TPSAB1, RGS5, DCN, IL7R
Column: Table_2.docx-0-Gene
Caption: type. We assigned cell types based on marker genes identified from previous studies ( **Supplemental Table 2**)  Click here for additional data file

Paper: PMC8566821
